Source: Rummagene, which extracts columns of genes from supplementary tables. Genes are given as human symbols even where the study used another organism, and not in the table's order.

Genes (465): ABCB9, ABCF2, ABHD17C, ACAA2, ACOX2, ACVR2B, ADD2, ADRB1, AFG2A, AGPAT5, AKAP5, ALDH7A1, ALG10B, ALG9, AMMECR1, ANLN, AP3S1, AQP11, ARF3, ARHGAP11A, ARLN, ARMCX1, ARPP19, ASRGL1, ASTN2, ATG5, ATP11B, ATP5IF1, ATP6V0D1, ATXN3, B4GALT2, B4GALT5, B4GALT6, BCAT1, BCCIP, BIRC3, BIRC5, BMPR2, BORA, BPNT2, BRI3BP, BUB1B, C18orf54, C4orf46, CA2, CAMTA1, CCDC117, CCDC167, CCNA1, CCNA2, CCND1, CCNG1, CCPG1, CD200, CD44, CDC20, CDC23, CDC42SE1, CDC45, CDC6, CDCA7, CDT1, CENPA, CENPI, CENPV, CEP128, CEP170, CEP68, CEP83, CERS6, CFL2, CIP2A, CKS1B, CLIC4, CLIP3, CLN3, CLN6, CLPX, CNPY2, CORO1C, COX15, COX7A2, COX7C, CREB3L2, CREBRF, CRKL, CSGALNACT1, CSTF3, CTAG1A, CTAG1B, CTNNB1, CTNNBIP1, CTSV, DBF4, DCAF5, DCAF6, DDB2, DENND6A, DHFR, DIPK1A, DKK1, DNAJB9, DNAJC9, DOP1A, DSP, DTL, DTYMK, DUT, E2F8, EAF1, EIF4A2, EMP2, ENPP1, ERCC6L, ERI1, ERLIN1, ERV3-1, ETS2, EXO1, EXT1, F2RL1, FABP5, FAM111B, FAM91A1, FANCB, FANCD2, FARS2, FBXO27, FH, FIGNL1, FJX1, FLVCR1, GABARAPL1, GANAB, GAP43, GATAD2A, GID8, GIGYF2, GINS1, GINS4, GNA13, GNAI1, GNPDA1, GPATCH2, GRAMD2B, GSKIP, GSTCD, GTF2H1, H1-2, H2AC18, H2AC19, H2AC20, H2AC4, H2AC6, H2AC8, H2BC11, H2BC12, H2BC21, H2BC5, H2BC9, H3C1, H3C10, H3C11, H3C12, H3C2, H3C3, H3C4, H3C6, H3C7, H3C8, H4C1, H4C11, H4C12, H4C13, H4C14, H4C15, H4C16, H4C2, H4C3, H4C4, H4C5, H4C6, H4C8, H4C9, HADH, HAUS6, HAUS7, HBP1, HIF1A, HMGB1, HMGB3, HMOX1, HNRNPD, HNRNPH3, HSPE1-MOB4, IDS, IFIT1, IFIT2, IFIT3, IMPA2, IRF2BP2, IRF9, IRS1, ITGA4, ITGB1BP1, JPH1, KATNAL1, KCTD12, KCTD3, KDSR, KIF1C, KLHL12, KLHL23, KRT80, LAMB3, LAMP2, LAMTOR5, LDHA, LMBRD1, LONRF1, LRP4, LRR1, LRRC41, LRRC57, LRRC8B, LSM12, LSM5, MAD2L1, MAFF, MAP3K20, MARCHF4, MARCKS, MCM10, MCM2, MCM4, MCM7, MCM8, MDM2, MED30, MEST, MIGA2, MKI67, MKKS, MMD, MND1, MNS1, MOB4, MOSPD1, MRM2, MRPL49, MRPS16, MRPS6, MRS2, MTAP, MTHFD1L, MTHFD2, MTRR, MUC15, MXI1, MYCBP, MYH10, MYO1B, NBN, NCAPG, NCAPG2, NCAPH, NCEH1, NDC1, NDE1, NEIL3, NELFB, NETO1, NFE2L3, NMU, NOM1, NR1I3, NSD2, NTSR1, NUDT21, NXPH2, ODC1, ORC1, P3H2, PABPC4, PAICS, PALM2AKAP2, PALS1, PAQR8, PARPBP, PBK, PBRM1, PCLAF, PCOLCE2, PCYOX1L, PDCD2L, PDE4A, PDHX, PFAS, PGAM1, PHLDA1, PHOSPHO2-KLHL23, PHTF2, PIM1, PLAGL2, PLEKHB2, PLPP3, PMEPA1, PNISR, POGLUT3, POLA1, POLR3G, PPAT, PPM1A, PPP1R14A, PPP2CA, PPP3CB, PRIM1, PRKACB, PRSS23, PRTFDC1, PTBP3, PTN, PTPN3, PTPRF, PURB, PXMP2, QDPR, QKI, RAB23, RABEP1, RABGAP1L, RAD23B, RAN, RAP1A, RBM8A, RCC2, REEP5, RFC3, RFFL, RFNG, RGS20, RLIG1, RNASEH2A, RNASEH2B, RNF111, RPAP3, RPS23, RPSA, RRAGC, RRM2, RSRP1, RTL8C, RUMY1, RUMY2, RUMY4, RUNX1, S1PR1, SACS, SCD5, SCLY, SDC1, SDC4, SERBP1, SERINC1, SERTAD2, SERTAD4, SFRP1, SFT2D3, SFXN1, SGMS2, SHFL, SINHCAF, SKA2, SKA3, SKP2, SLC25A15, SLC30A5, SLC35B4, SLC35F6, SLC36A1, SLC46A3, SLC5A6, SMCO4, SNX16, SP100, SPC24, SPIN4, SPINT2, SSH1, SSU72, STAG3, STARD7, STC1, STEAP1B, SUCLG1, SYNE3, SYNJ2, TAF4B, TASOR, TATDN1, TCF19, TENT4B, TFAM, TFPI2, TGIF2, THBS1, TIMM10B, TIMM17A, TIPE1, TK1, TK2, TM9SF3, TMEM123, TMEM156, TMEM167A, TMEM183A, TMEM245, TMEM267, TMEM45A, TMEM59, TMEM65, TMEM87A, TMEM97, TMPO, TMSB15A, TMSB15B, TMSB4X, TNPO1, TNRC6C, TOP1, TPM1, TPP1, TPRG1L, TRAP1, TREX2, TRIM36, TRIP13, TTPAL, TUBGCP3, UCHL5, UGT8, UHMK1, UHRF1, USP12, UTP3, WASHC2A, WASHC2C, WBP11, WBP1L, WDR33, WHR1, WWP2, YIPF5, YRDC, ZDHHC15, ZFP91, ZNF114, ZNF117, ZNF148, ZNF226, ZNF540, ZNF670, ZNHIT6, ZRANB3, ZWINT
Column: JCMM-24-1568-s004.xlsx-Differential_Data-Unnamed_13
Caption: DEGs, 101 genes were up‐regulated, and 400 genes were down‐regulated (Figure 6B and Table **S4**)  Click here for additional data file

Paper: PMC6991687
